Gene lists read by software from the paper's tables and supplementary files (Rummagene). Names were converted to human gene symbols, whatever the organism studied; row order is not kept.

Genes (10): BRCA2 HLTF HMCES RAD18 RAD51 REV1 SMARCAL1 SMUG1 UNG ZRANB3
Column: sciadv.adk2771_sm.pdf-5-Gene

Paper: PMC10798555
